Paper: PMC5874404
Gene lists read by software from the paper's tables and supplementary files (Rummagene). Names were converted to human gene symbols, whatever the organism studied; row order is not kept.

Column: e00131-18.nxml--Assay_and_antigen
Caption: II flow cytometer (BD Biosciences). The antibodies used in this experiment are listed in **Table 3**  Flow cytometry antibody and cell-sorting antibody detailsFlow cytometryCD27IgMCD38IgDIgAIgGCD19CD21CD24CD4CD45RACD28CD3CCR7TCRγδCXCR5CD8CD25CXCR3CCR6CCR4CD127CD150MV nucleoproteinIsotypeCell sortingCD45RO
Genes (15): CCR4, IL7R, CCR7, CXCR3, CCR6, CD27, CD19, CD4, CD38, CXCR5, CD8A, CD24, CD28, CR2, SLAMF1
